Paper: PMC13689401
Gene lists read by software from the paper's tables and supplementary files (Rummagene). Names were converted to human gene symbols, whatever the organism studied; row order is not kept.

Column: v1.xml-Table_III-PRMT_Isoform
Genes (7): PRMT6, PRMT5, PRMT2, PRMT1, CARM1, PRMT3, PRMT7
